Paper: PMC12316845
Source: Rummagene, which extracts columns of genes from supplementary tables. Genes are given as human symbols even where the study used another organism, and not in the table's order.

Column: 41531_2025_Article_1076.nxml-Table_1-Unnamed_0
Genes (9): PRKN, VPS35, LRRK2, GBA1, SNCA, PARK7, RAB32, PINK1, CHCHD2

Column: 41531_2025_1076_MOESM2_ESM.xlsx-Table_S3-Unnamed_0
Genes (7): PINK1, SNCA, PARK7, LRRK2, PRKN, RAB32, VPS35
